Paper: PMC7990915
Gene lists read by software from the paper's tables and supplementary files (Rummagene). Names were converted to human gene symbols, whatever the organism studied; row order is not kept.

Column: 41598_2021_86238_MOESM2_ESM.xlsx-Tabelle1-Gene
Caption: mutant ctDNA molecules per mL plasma for each patient are given in Supplementary Table **S1**  Supplementary Table S1
Genes (6): AR, ERBB2, ESR1, PIK3CA, PTEN, TP53
